Source: Rummagene, which extracts columns of genes from supplementary tables. Genes are given as human symbols even where the study used another organism, and not in the table's order.

Genes (5): BRAF, KRAS, PTPN11, RAF1, SOS1
Column: v1.xml-Table_I-Gene

Genes (7): BRAF, KRAS, MAP2K1, MAP2K2, PTPN11, RAF1, SOS1
Column: v1.xml-Table_V-Gene

Paper: PMC3085983
